Paper: PMC4981371
Source: Rummagene, which extracts columns of genes from supplementary tables. Genes are given as human symbols even where the study used another organism, and not in the table's order.

Column: pone.0161161.s008.docx-0-Unnamed_0
Caption: Stepwise differentiation of HSCs to immature B cells in the bone marrow, depicting the expression of cell-surface molecules according to their developmental stage and underlining the surface markers used in the flow cytometry to identify B cell subtypes.B cell precursor subsets as well as the markers used for their identification are highlighted in yellow. ** p < 0.01.(DOCX)  Click here for additional data file
Genes (9): PTPRC, CD93, CD19, SPN, CD24, CASP3, CD44, CD34, EIF4EBP1
